Source: Rummagene, which extracts columns of genes from supplementary tables. Genes are given as human symbols even where the study used another organism, and not in the table's order.

Genes (7): TFAP2E, SETX, GDPD2, PEG10, ACSL5, EPOR, ZC3H3
Column: oncoscience-02-0508.nxml--Gene
Caption: For the TCGA methylation dataset, 92 level **1**  Table of top ranked probe identifiers ranked by Bayes factor (largest first) comparing BRAF mutant vs. BRAF wild type tumours in TCGA methylation datasetTFAP2EGDPD2SETXACSL5EPORPEG10ZC3H3

Paper: PMC4468337
